Paper: PMC11103070
Source: Rummagene, which extracts columns of genes from supplementary tables. Genes are given as human symbols even where the study used another organism, and not in the table's order.

Column: ZhongNanDaXueXueBaoYiXueBan-49-2-159.nxml-Table_1-Genes
Genes (8): CHAC1 ZEB1 ACACA ABCC1 GAPDH POR ACSL4 ALOX5
